Source: Rummagene, which extracts columns of genes from supplementary tables. Genes are given as human symbols even where the study used another organism, and not in the table's order.

Genes (113): MRPS14, MRPS17, RPS12, RPS17, MRPL43, RPS13, RPLP0, RPS5, RPS19, MRPS16, MRPL40, MRPL38, RPL24, RPS15, RPL6, RPS11, MRPS10, MRPL14, RPL23, RPL13, MRPL53, MRPS6, RPS9, MRPL28, MRPL21, RPS8, RPL38, DAP3, MRPL47, MRPS21, MRPL23, MRPL15, RPS28, MRPL10, ATP5IF1, MRPL13, MRPL41, MRPS26, MRPL27, MRPL12, MRPL49, MRPL11, RPL3, MRPL3, RPS3, MRPL2, RPL22, AURKAIP1, MRPL54, RPL13A, RPS18, RPL12, RPL19, RPL7, MRPL50, MRPS2, RPL15, MRPS12, RPS6, MRPL16, RPL7A, RPL17, MRPL9, RPS7, RPS14, RPL36, RPL27A, RPL18, RPL27, RPL32, RPS25, RPS16, RPL4, MRPS5, MRPL19, MRPS33, MRPL36, RPS21, RPL30, MRPS9, MRPL22, RPL5, RPL18A, RPS26, MRPL1, RPS15A, MRPL46, MRPL30, RPL35A, RPSA, RPL10A, RPS20, RPS3A, MRPL55, RPL8, RPL23A, MRPS23, RPL26, RPS10, MRPS27, RPL37A, MRPS35, MRPS15, RPS2, MRPL24, MRPS18C, RPS24, RPL11, RPL9, MRPS11, RPL14, MRPS7, MRPL44
Column: 41467_2020_18830_MOESM2_ESM.xlsx-Sheet1-Protein_name
Caption: Supplementary Dataset

Paper: PMC7560712
